Source: Rummagene, which extracts columns of genes from supplementary tables. Genes are given as human symbols even where the study used another organism, and not in the table's order.

Genes (1267): PKLR, CIT, ZNF34, FMR1, KRIT1, IQSEC2, SLC1A1, HYLS1, KCNT1, ACE, SFRP1, KCNJ6, HCN1, CLOCK, PRMT7, GSC, KRT20, F2RL3, ARHGAP8, BMP5, ALKBH5, MYH3, ME2, DCC, PDIA3, NPS, MIF, PLG, DGCR8, TREM2, FOS, CFAP410, GABPA, MAPK14, CYP27A1, YWHAE, EGF, SMPD1, TGFBR2, SLC18A1, SYP, SERPINB6, CRKL, TBX19, MAP2, SLC1A6, CACNA1G, AKT1, ARRB1, HTT, IL6, CREB1, MBD2, PLA2G6, PEA15, SCLY, APOA1, TNFSF12-TNFSF13, ANKK1, TLR3, ALDH7A1, XPR1, TTI2, SLC11A2, MDM4, SNCG, PMCH, GAL, MPI, HCRTR1, ANK3, NDRG2, SRPX, PCLO, EEF1A2, BCL9, PLXNA3, BRCA2, CORT, CXCL8, APRT, CLSTN2, NQO1, PDE9A, GLE1, CYP1B1, CYP1A1, NTRK3, KCNA3, SLC12A7, GRIA3, HDAC4, PGC, ETFA, NPSR1, SLC6A1, NTF3, CSF3, PDCD6, FAS, EBP, SMAD4, ERCC2, AKR1C4, FREM3, MTOR, CHRM2, TAT, CYP2C19, RAB3GAP1, TMEM237, ATP6V1B2, PDGFB, PROM1, IL10, ZNF804A, MT2A, IDO1, SERPINA1, PAWR, ATM, UNC13D, EIF4B, SON, LRFN5, APOA4, HSPA1L, MMP9, SSTR5, ADAMTS2, FZD1, RNF103, CCKAR, ITGB3, GRIN1, ANPEP, SRD5A1, SLC1A2, EIF5B, TTC19, IFNL3, HSD11B1, EBF3, PIK3CB, NEK1, DEAF1, CCNF, FHIT, AGO1, DNMT3B, NTM, WWC1, KRAS, BCS1L, DSCAM, TXNDC9, FTL, GSK3B, SLC25A4, TEF, IFNA1, TAS2R38, FASN, DRD3, GNRHR, HSPB3, MAG, IL1A, GLT8D1, AQP4, CSTF3, SNCAIP, REEP5, MMP12, LDHA, USH1G, TFCP2, TP53, RAPH1, CHD7, STK32C, HTR2A, TCF4, RAPGEF4, NEFM, EDNRA, INS, FKBP5, BMP4, ABCC1, PIK3CD, ZBTB20, KL, ALDH2, GRK2, OPRM1, MAOB, AGTR1, ENPEP, TLR4, GALR2, GRPR, DEFA1B, RFC2, SGSM3, SOD2, ATXN3, CYP2B6, NEK4, PITX3, SRCAP, EARS2, PNOC, CREM, CDKL5, BPI, HTR7, FGF9, ABCA13, MAK16, CHRFAM7A, MSH3, AGL, PSIP1, GRM7, ADRA2B, MCPH1, GNA11, ESR1, FGF2, ADRA2C, EP300, GRM1, MYT1L, PSEN1, KIDINS220, KRT7, LMX1B, SNED1, ARNT2, CCL2, NRGN, BCL2L1, LTBP3, XRCC4, MEIS2, PRSS50, NPAP1, CASP1, VAMP2, TLE1, HSD11B2, GABRD, PDLIM5, ITGAL, GAP43, TSPAN31, JUND, ATXN1, SPRY4, DCANP1, DCTN4, CAMK2A, SLC9A9, GRK5, RARRES2, FOXP2, NUP98, SCN8A, IGF1, SYN1, PENK, NDUFV1, TPH1, MSH6, GFAP, AHSA1, PPP1R9B, DNM1L, GPR101, PDE11A, UGT2B7, PEX5L, PTX3, FYB1, ADRB1, RGS1, SLC12A2, MAGED1, CHL1, MRPL48, SYNDIG1, SRSF5, ATXN2, NCAM1, PTBP1, ASMT, HSPA4, DMD, PFN1, ITIH3, HMBS, KCNQ3, NTNG1, SLC25A6, DIXDC1, SERPING1, DCPS, MCHR1, NEFH, BECN1, TMEM150B, RNF19A, DKK4, STIP1, AUTS2, SORT1, INSRR, PLP1, CNR1, MAPK1, PON3, MAGEL2, DBH, SLC35G1, PON1, ALLC, ATF4, FZD6, DLG4, TFAP2D, FOLH1, OPN5, KCNS1, KDR, BCL2, ORAI1, CRTC2, HCRT, LIMK1, NPAS3, ARHGEF10, DEFA1, DCP1B, GNL3, BRCA1, OPTN, NLK, GRN, HDAC9, HTR1A, HSPA12A, IL24, GABRB3, GEMIN4, KCNAB2, BHLHE22, BICC1, ATF2, SLCO1C1, LAS1L, BAG1, HARS1, DIS3L2, CAD, TIMP1, NEFL, ESR2, OPHN1, CD36, ACP1, ARMC5, TTR, UBE3A, SPDEF, ISG20, ERBB3, PHGDH, PPP2R2B, F3, CSMD2, SERPINE1, CALB2, ELK3, POLG, DRD5, CNTN5, ENOX1, PLAT, HTR2C, STAT3, SERPINF1, PTGS1, TBX21, ARSA, FBXO31, GNAQ, ANKRD27, CPLX1, HP1BP3, HTR1D, CRY1, LIPG, VCP, PLA2G10, LHPP, PLCB4, IL19, PSMD13, ARCN1, DGKB, IFNA13, LRRK2, ERBB4, TSNAX, ATP5MK, ID3, IRF7, EXOSC6, ZNF326, JUNB, NEIL1, SSR4, TNNI3, NPY2R, ADAM10, GRM5, SORBS1, MTRR, ADRA2A, GRIA2, OXT, ACHE, MCTP2, HSPA1A, GLO1, MAOA, MT-CO1, FBLN5, MMP8, TFAP2B, SQSTM1, PFKFB3, SST, PMS1, THOP1, ZNF80, PRIMA1, GATA3, DRD4, GPR26, RERE, SLC2A1, DCLK2, ITGB5, RRM2B, TBX15, TBL2, GPR42, KIF7, AIMP2, S100A10, OXTR, TRPC3, MCL1, F2R, PPP2R5D, NOS1AP, RELN, ZHX2, OPRK1, PAX5, UBE2A, CBX5, METTL3, MAP2K1, PDE4D, SLC6A2, VIPR2, TRPM2, ELOVL5, TENM4, LRP1, AHI1, MAF, KDM5C, GNB1, CYREN, TOMM40, SLC29A3, GALR3, PSMA7, DST, TNFSF12, PIK3R1, ITGB1, PRKCG, CBS, TRPC7, NEXMIF, NPAS4, COASY, SIGLEC7, SLC17A7, HTR1B, MAP2K5, GRIA4, ALPK1, PER3, TRH, CPLX2, CNNM2, PRR5-ARHGAP8, SNAP25, CDKN2A, MC1R, PROKR2, WASF2, SLC23A1, GDE1, KHSRP, VEGFA, NR1D1, CTSF, GABBR1, PNN, AR, DISC1, LMO3, FOXD3, FGF20, CPOX, ADARB1, MATR3, IL2, CRHR1, SYNE1, PDE1B, BHLHE40, NTRK1, GSTT1, TBC1D9, TBP, GYPB, PPP4R3A, MUTYH, CRHR2, SIN3A, SCD, SPSB4, DPP10, MT-ND6, NDN, LITAF, DCTN1, CAT, SERPINA6, NGFR, FOXC1, WAC, TH, DTNBP1, ADRB3, FZD5, PIEZO2, NCKAP5, ADCY5, IFNG, CALM3, SSTR4, SCN2A, GRID1, VGF, S100B, MT-CO3, CACNB2, CNTF, GHRL, CREBBP, PDCD2, XBP1, NOTCH1, FLII, SH3PXD2B, SLC5A3, GJA8, PIK3CG, HOMER1, TARDBP, BAZ1A, ELN, TOR1A, CAMKMT, ATP5F1A, GABRA3, NXPH1, GALR1, SHBG, DLG2, NTNG2, APAF1, PREP, PLA2G1B, DPP4, AVP, OR2AG1, ANK1, MTG1, SOST, ADCY3, NOTCH3, MT-CO2, GRIK2, RASGRF1, KLF11, NFKBIA, TXNRD1, TBL1XR1, SLCO6A1, BMP7, PRPH, EDEM1, VLDLR, CSF1R, DUSP1, MGME1, GLRA3, ENDOU, MORC1, MGAT5, SLC4A10, REV1, PRRT2, KRABD3, EPHA4, HHAT, NFKB1, FGF17, FKBP4, EPCAM, XK, PEX19, SLC33A1, GABRA6, SGCE, IL18, ITGA11, GCHFR, CHRNA6, CCND1, PDZD2, ORM1, POU1F1, ABCC9, TIMELESS, HSD17B6, SLIT3, COX4I1, HTR3B, TGFB1, KPNA3, IFT80, SNRPN, FGFR1, PAFAH1B1, DGKH, LARP7, RBFOX3, IKBKE, DAOA, CTNND2, LTA, PSMD9, CHRNA7, HCLS1, PRKCE, STMN2, KYNU, AGRP, TNXB, IGFBP2, FABP7, COMT, ABCA1, SULT1A1, HDAC8, GYPE, LTA4H, GRIK4, GATA1, IL13, NLGN4Y, CD9, ERCC4, PVALB, CHP1, LIF, ASPNAT, GSN, PON2, IFNAR1, KDF1, RAPGEF6, PTGS2, CADM1, PAEP, NMS, MTHFD1, MYO10, POLDIP2, ATN1, CRHBP, ATF3, THOC6, IFNA2, LPAR2, TDO2, HP, ADAR, ADRA1A, SLC38A7, EDN1, HLF, TLR7, TXN, GNB3, PLA2G2A, MT-ND1, UBQLN2, HGS, JAG1, CLN6, FGFR2, SNCA, WASF3, BCR, CALM1, GATAD2B, YWHAZ, NRP1, ADORA2A, DUSP4, DEFB1, NT5C2, APOE, GORAB, ZBTB16, GRIK3, EGR1, PRKCB, CNR2, PPIG, EYA1, HERC2, R3HDML, FAT1, CNP, PHF21B, FTH1, TAC3, HPSE, OLIG1, APP, C9orf72, CHRM3, ANG, FASLG, IL2RA, VAPB, KISS1, HDAC5, SLC6A4, SGK1, PLXNA2, RAPGEF3, KCNK2, IDS, NR4A2, TESC, TAAR6, NPPA, TBC1D20, PLOD1, SLC6A13, PCNT, CACNA1D, MT-ND5, PAH, AKAP8, CHRNA4, KIT, ATP1A3, LSAMP, MC4R, KCNJ2, PPP1R1B, COL6A2, TSHB, NR5A1, MT-ND4, EGR3, LGI1, ARL4C, SGCG, MMAB, MTHFD1L, GBA1, ATOSB, GRIN2A, GTF2I, GRIN2D, ITIH1, ACKR3, GRM2, PNO1, REM1, PRL, GSTM1, CSE1L, GJA1, PPT1, PIGY, CYP19A1, PDE4B, TACR3, CACNA1C, RECQL4, MFN2, IMPA2, TMED2, AVPR1B, PPARGC1A, SUCLA2, RFESD, KCNE1, SOSTDC1, L1CAM, LRP8, SLC1A3, CC2D1A, ICAM1, SLC22A16, BAX, WDR26, PTPRR, CRH, TAL1, FBXL4, ATXN10, CNTNAP2, STAR, GABBR2, SLC6A3, AP2B1, SOD1, PRKCI, ITGA2B, NVL, SLC20A2, PER2, ABCB6, CDCA8, CHCHD10, KMO, SF3B1, EIF3K, ALK, APBB2, PIK3CA, SIRPA, FUS, IL20, DRD1, CP, NELL1, KISS1R, POMC, ALB, TYK2, KYAT1, M6PR, BMP1, SOS1, CRK, CYP3A4, BCAR3, TMEM106B, SPAST, GTF2H1, PINK1, DDIT4, OGG1, FAAH, CDK5, REN, TRIO, GNAS, RABGEF1, RBMS3, USP46, FAN1, NTS, CRP, CHN1, BAZ1B, GRAP2, PNPLA2, GTF2IRD1, FIG4, MAFB, PIGR, MARCKS, CHRNB4, LNPEP, ZHX3, PSAT1, CARTPT, CACNA1S, PLEC, FXR1, AIP, JUN, IL2RB, SLC18A2, IL1B, PTPRC, CHAT, MTMR12, C1QL1, REST, KLK8, SHANK3, QKI, TNFRSF1A, RGN, TNFRSF1B, HDAC2, CYP2D6, NANS, SLC17A6, SYNJ2, TWNK, IL1RN, RNF123, MAP1LC3B, PBRM1, IL17A, PPP3CC, ADCY1, RORA, CEBPZ, GH1, MOGS, TET2, DNASE1L3, AGT, GRK3, ATF7IP, PANK2, SSPN, TAC1, PRDM16, ALPL, OR7D4, ADIPOQ, HS6ST1, ALOX5AP, ALDH3A1, RAI1, PROK2, ACR, TXNRD2, MAP2K7, IGF1R, SRC, CSF2RB, EPHB1, ALG8, STMN1, GRIA1, ARTN, MCHR2, ACSM1, ADCYAP1R1, USP8, EPHB2, TACR1, ZSCAN31, MPO, CDH23, PYCR1, FABP2, FEV, KSR2, TPH2, ETS2, SIGMAR1, GALC, DHH, FLNA, IL1R2, SEC24C, NOS3, HAT1, PRNP, MT3, GAD2, DYRK1A, RARA, MAPT, HBB, DVL3, GRM8, MAPK3, EHD3, CHRNB3, ERCC1, CLIP2, SIRT2, NRG1, IL4, MSH2, LEP, PDYN, GJA5, DAO, CSNK1D, ADCY7, PDGFRB, CDH13, MOG, CTLA4, TFF3, ABCB1, PHF6, CMYA5, EMP1, SLC5A7, LMNB1, CASR, TNF, RAF1, RAPGEF5, NDUFV2, ABAT, HTR6, CALM2, FADS1, PYY, CAMTA1, CACNA2D1, SAT1, GSK3A, MAPK8, WASF1, TGFBR3, GNB1L, CSF2, CLU, PEBP1, HAP1, IDUA, CFH, IL6R, A1CF, DNASE1, GCH1, NANOS3, SRRT, CYP2D7, CYP1A2, CISH, HNRNPA1, NUP62, PARP15, HSPA1B, ANOS1, SP4, NPY1R, PRKAR1A, TERF2IP, ACSL4, TERT, HTR5A, BMAL1, SPCS1, ADCY8, HSP90AA1, CDH7, OR10A4, GRM3, SELP, C19orf12, FADS2, MED12, NRSN1, XDH, DSTN, CD1A, ADAMTS6, HECTD4, GMIP, PER1, ADCYAP1, FTO, NOS1, PRKACA, PTPN22, NRTN, SKI, GAD1, NDP, UCN3, ATXN7, NCAN, EGFR, FGF8, TSPO, SMUG1, ABI3BP, BRD4, STIM1, CRPPA, GPR50, SIRT1, ADAMTS13, PRB1, MS4A1, RGS4, CUX1, CMKLR1, MKRN3, GDNF, POU3F1, LAMC2, DICER1, BRS3, AARS2, ERCC6, HIF1A, RAP1A, OCRL, CSMD1, GPX1, AANAT, TBCE, NPY, SOX9, CX3CR1, CHMP2B, DNAH8, PSMB4, MUC1, RARS2, CISD2, A2M, RPRD2, NSMF, CXCL10, VIP, SOX2, COL25A1, NRN1, KHDRBS1, CRY2, HDAC6, KYAT3, NR3C1, BDKRB2, NR3C2, NPAS2, UCN, NTRK2, CHRNA2, PLCB1, TRIM26, UNC13A, MTR, CD34, DLG3, CAP1, LINC02210-CRHR1, HTR4, DUSP6, MTHFR, WFS1, BDNF, CHRNA5, OAS2, ATP7B, ANO8, NOS2, NALCN, FGF13, FBN1, TPPP, CRTAP, ADH1B, VDR, CYP2C9, TTC9B, GRIN2B, JPH3, HACD1, AS3MT, SLC36A1, CFP, DNMT1, ADRB2, NECTIN1, SEMA3A, NRXN1, OR2T12, GNRH1, DBI, RAC1, PLB1, DRD2, HSP90AB1, FOSB, WDR11, ADAMTS16, CXCR6, DPYSL2, P2RX7, PMS2, MET, MUC5B, NGF, APELA, ATP2A2, TBK1, NKPD1, DDC, KALRN, CYP2E1, GLUL, ARRB2, DPYD, CHRNB2, CRTC1, GPM6A, CCL24, IL11, ATAD3A, MCIDAS, DEPDC7, HTR3A, FMO3, RNF41, MLH1, POU6F1, PDE4A, NTSR1, MDGA1, AMACR, KCTD17, MECP2, GYPA, KCNQ2, TAF15, MLH3, FIBP, MTERF4, SLC6A15, SERPINB2, SRRM2
Column: Table1.XLSX-Pathogenetic_genes-Gene_symbol
Caption: Click here for additional data file

Genes (1284): HRH1, DAPK3, IGFBP2, EED, NOX4, ADRB2, TAAR1, HDAC9, ALOX5, CYP19A1, NEK6, L3MBTL3, GNB1, AKR1B10, C1R, TPH1, CSNK1G3, PREP, PTGIR, RNASE1, HNF4A, MAP2K1, DRD2, GABRA5, PRKDC, MMP25, MAOA, PRKCB, SLC5A9, HSP90AA1, PTK6, AKT2, SERPINH1, SULT1A2, AKR1E2, PDK2, HASPIN, PTPN1, TOP2B, MTNR1A, SLC6A11, CHRND, NDUFA7, COXFA4L2, SCN3A, FABP7, NQO2, HCAR1, MAP2, HPRT1, GRM3, AHCYL2, ALPG, VLDLR, DHODH, NMUR1, SLC5A7, CHRNB2, UCHL1, CA6, SSTR1, CYP4F2, HMGCR, NCOA3, LGALS4, PLA2G10, PIM1, ACE, NDUFAF3, PDE3B, NDUFS7, CELA3B, RASGRP1, PDE4B, ADRA1B, CDK1, HSD17B14, BLK, MMEL1, SLC18A3, FPR1, SOAT1, DYRK3, NOS1, SLC2A4, MMP1, LCN9, ROCK2, PAFAH1B2, ADH7, MAGI3, FEN1, MMP20, SLC5A2, CPN1, PRKAB1, KIT, SLCO2A1, GABRG2, BRD1, MMP7, GRM5, MAPK8, ADRA1A, AR, SULT1C2, PDCD4, FGF1, PPARG, SLC16A7, NCOR1, SAE1, PIK3CD, TOP2A, FAAH, PLA2G2C, SSTR5, CHRM2, PTGER2, CTSH, CSNK2A3, GAPDHS, BAZ2B, SCN8A, PDE4D, CACNB1, CELA2A, GSTP1, TH, RPS27, CBR3, GPR35, HSD17B2, NR3C2, CPB2, LIMK1, NDUFB11, MMP17, ERCC1, GRK6, TACR2, GABRA4, NAALADL1, ALDH3A1, SLC2A3, SLC16A1, UGT2B15, PPARA, FABP3, POLL, LDLR, CCNA2, CDC42, CA1, AKR1B1, SIRT5, PPP2R1B, MMP27, PTGS2, ATP5F1A, EGLN3, CBX7, QDPR, CCND3, ADCY6, SLC37A4, GABRQ, BRPF1, SLC22A1, RABGGTB, CDK3, SLC5A10, NR1H3, ST14, FOS, KDM4A, CXCR1, CDK4, SGK1, FSHR, DRD4, GRIA2, PDE1A, RARB, ALPL, GGH, HTR2A, P2RX1, NOS2, PGD, AURKB, ABAT, AOC2, HLA-A, SIGMAR1, YARS1, DUSP1, RBBP9, SETD7, SLC15A1, DUSP3, YWHAG, HCRTR1, TRPV4, SLC2A1, PDE4A, LDHA, KCNK9, UBA2, CYP2C18, HSD17B10, ABCC2, NLRP3, CTRB1, NDUFS4, GPR18, EGFR, LGALS7, TRPM8, HTR7, NDUFB10, SLC10A2, FABP2, HPSE, TLR2, PSMB5, TERT, POLH, CA2, EDNRA, EDNRB, AKR1C3, RPS6KA3, AMY1C, AOC3, CPT1B, PDGFRB, HPN, ALPP, GABRA1, SULT1A4, MTNR1B, ANPEP, KDM5B, KMO, TRPV1, LPAR4, SRD5A2, MT-ND4L, PADI2, CALM1, SNCA, ADH4, PLA2G2A, NDUFAF2, TOP1, NDUFA2, CHEK1, CYP2A6, B4GALT1, PIK3CA, ACLY, CRBN, NCOA1, NPFFR2, FABP1, TNKS2, RET, LNPEP, PSMB1, CACNA1D, NDUFV3, MBD2, HMOX1, SUZ12, BACE2, RIPK1, PTPRF, GABRA3, PSMB8, APLNR, ALDH2, CYP3A7, IARS1, KDM5A, KCND3, SLC22A25, GABRD, CA7, FABP4, DAPK1, ADCYAP1R1, FABP9, CNOT7, NDUFB5, PDE2A, DYRK4, EIF4A3, PBK, PDGFRA, MTAP, APOBEC3A, BBOX1, PTPRCAP, PDE1B, FOLH1, PLAUR, SRPK1, DBF4, FLT4, IDO1, CES2, PTGER4, LGALS1, GABBR2, PPP5C, PLA2G7, SLC22A2, EIF4A1, PNP, PDK4, PTPRS, HSD11B1L, SENP6, IDO2, IL6ST, KDM4C, QPCTL, PHOSPHO1, CTSE, RBP4, EPAS1, CSNK2A1, UGT2B11, NDUFB1, NDUFA12, FBP1, PAOX, NFKB1, ERBB4, ALDH5A1, GRIA4, NDUFB6, PHF8, KDM6A, KCNA6, PDF, CTSG, CHRNA4, SGK2, HSPA1A, PIM2, DYRK2, FLT1, ICMT, CASP5, AKT3, KDR, SULT1B1, POLK, NEU3, PARP14, MAPKAPK2, MC5R, SLC22A3, GLI3, SLC6A4, NDUFA5, CHUK, AGBL2, APEX1, ADORA2A, S1PR4, CYP17A1, LYPLA2, MAX, CERT1, ERAP1, TAAR2, SLC8A1, NDUFA9, TLR4, BRD9, BHMT, MARK2, NDUFS8, IGFBP1, BRPF3, WARS1, ESRRG, PDK3, MAP3K11, ESR2, DCXR, SORT1, SLC22A9, NDUFS3, PADI1, STAT6, NR2F2, DDC, IHH, ADH5, SLC28A3, CA13, MPI, PTPN2, HTR3A, TDP1, GRM8, ADORA3, KCNQ2, TYR, IGFBP6, NDUFB2, NAT1, PSMD14, HSD11B2, GRIN1, PLG, SELL, KCNA3, OPRL1, ALDH1A1, SLC16A10, IGF2R, SPHK1, HDAC5, CCKBR, SRD5A1, PPM1A, SLC9A1, KAT2B, SLC5A4, NDUFA3, RCOR1, KCNMA1, ACR, GPR84, ABCB5, CA5A, LTB4R, FGFR3, FGF2, PRKCE, IGFBP4, LRP6, GLB1, TAS1R3, ADCY10, HDAC2, ADH1B, PLCG2, CAMK2A, UGT2B10, NEK2, GHSR, SLC25A20, SCN10A, GLRA1, PPM1B, PTGS1, NFE2L2, TACR1, FPR2, AHR, KLK7, TAS1R1, STAT1, PKN2, P2RX4, MAP3K10, RCE1, PAM, UGT2A3, CXCL8, KDM3A, MC1R, KDM4E, NMBR, CYP2E1, NR0B2, PRSS8, PTGER3, PIK3CB, RASGRP3, LRRK2, DUSP22, SPR, GRIA1, PLA2G4B, KLK5, ERBB2, PRTN3, MMP9, RELA, PRSS2, GSTK1, GSTA1, CHRNG, CCKAR, CELA2B, SENP2, PRKX, FGR, CCR6, MMP16, DBI, CYP1A2, USP4, MAN1B1, CYP2C8, NDUFA10, PIK3R1, PDE3A, PLA2G4C, NR1H4, SLC2A2, NDUFA6, RXRG, GSK3A, AURKC, AHCY, SLC7A11, NCOA2, CTSL, GDA, EIF4H, CYP26A1, PIK3CG, DNPEP, LPAR5, BRD7, TRPM5, AVPR2, AKR1A1, F2, LCN2, TAS1R2, SLCO4C1, IGFBP5, MT-ND1, SLC6A14, MITF, CHRNB4, SLC18A2, GBA1, SLC6A3, HSD17B3, FUT7, TRAP1, SSTR4, IGF1R, WNT3A, CAMK2G, PDE5A, KDM7A, FGFR1, CHRNB1, SLC5A11, PTPN7, UGT2B7, FYN, NISCH, PAK1, NDUFS1, NOS3, UTS2R, ISYNA1, DDX3X, IKBKG, P2RY12, ALB, PRSS3, HCAR2, CSNK1G2, ELAVL1, NRAS, GPR139, CHRM5, PRKD3, PRKCG, CYP26B1, SMAD3, PLA2G2D, KCNA4, KCNB1, SLC6A1, SELP, GLI1, PLA2G4A, GABRB2, SMARCA2, LPAR2, MCL1, GABRA2, RAD51, GSR, CTBP2, DRD3, GALR3, SOD2, PDE4C, PLAA, TRPM2, KCNA10, LHCGR, LPAR3, LIG1, SRC, ESRRA, PTPN12, SERPINA6, AOX1, NR1I2, ELANE, GRIK1, FABP12, CYP11B1, CAD, PDE11A, ACHE, KCNB2, PTPN6, CES5A, ALDH1L2, FUCA2, TCF4, CBR1, NCEH1, ABCC3, DAO, CPT2, OPRD1, CSF1R, PADI3, HCK, CLK2, P4HB, PIM3, GPBAR1, KDM1A, RPS6KB2, KDM4D, CMA1, SLC13A5, XDH, GLO1, NDUFB9, AKR1C1, FFAR4, CYP2J2, PARP15, BRAF, SULT1C3, RAF1, CYP11A1, GABRA6, CHRNA7, ALOX12, LGALS3, GGPS1, DDO, HTR1D, RARG, PARP1, NAE1, ENPEP, SPHK2, NDUFA1, HDAC4, ALOX15, FGFR2, NDUFS6, TUBB3, AZIN1, MMP8, TRPV2, PKN1, CHIA, NR1I3, MMP10, APP, EPHX2, KAT2A, CAMK2B, PLEC, GNG2, ODC1, TMPRSS6, TAOK1, PTGES, CYP2C19, MPG, UGT2A1, PADI4, KDM6B, ADORA2B, IDE, PTPN11, G6PD, P4HTM, LAP3, CYP1B1, EP300, STS, KISS1R, ABCB1, PSMB9, ACP3, CDKN1A, CTSK, MLYCD, MAPT, MAPK14, PCSK7, DRD1, SLC5A1, ERCC4, CHRNA1, NR0B1, PHGDH, STK3, ACER2, PRNP, BRSK2, PLCG1, TNFRSF1A, PTP4A3, TACR3, ALDH1L1, PRKD2, HTR1A, GPR183, ADCY1, PIK3C2G, GLS, HAO1, FKBP1A, CCND1, CAPN1, SLC22A7, NQO1, NDUFA11, ADH6, PPP1CB, FUCA1, RBBP7, CAMK2D, NDUFC2, GNAO1, HDAC3, MGMT, BCHE, ST3GAL3, AKR1B15, GPER1, AVPR1A, AHCYL1, RBBP4, SHBG, PON1, DHCR7, MMP15, SOAT2, CYP1A1, NDUFC1, FTO, MBNL1, STK17B, OPRM1, NPBWR1, MAPK13, EBPL, CPA1, KIF11, CA3, MMP14, EZR, MGLL, PLA2G1B, MALT1, NDUFA13, TAS2R31, NR1H2, RABGGTA, SLC12A5, CSNK1D, MME, ADRA2C, UGT2B17, TMIGD3, PIN4, MT-ND2, CLK1, BDKRB1, SENP7, DBH, KYNU, GCGR, PTGDR2, MBNL3, S1PR2, HCN4, LPA, FUT4, SULT1E1, AGER, ATP5F1C, ADCY5, TDO2, CDC25C, PLA2G2E, GPR174, PRKG2, HDAC7, DNTT, MMP2, PRKCQ, HCAR3, ABCC1, GPR34, SLC5A3, GPR55, POLB, NMUR2, MAN2B1, NCOR2, ATP5F1B, HTR2B, CDK6, SLC1A1, PDK1, MAN2A1, KCNA7, PHKG2, PRKACA, USP5, KRAS, MYLK, GSTM1, RHOA, CDC42BPA, THRA, KDM5C, ACE2, RPS6KA4, KCNK2, AZU1, HSPD1, EIF2AK2, PMP2, DRD5, CTSS, PAX8, CES3, CA9, AKR1D1, ERAP2, SCNN1A, CYP3A4, CTDSP1, CFTR, ALOXE3, PRKG1, SHH, CPT1A, METAP2, TRDMT1, ROCK1, AMY1A, HCRTR2, RXRB, MDH2, PRTFDC1, MAPK9, NDUFAF4, BMP1, MT-ND6, LGALS8, DPYD, NDUFB8, KCNA2, SULT1A1, HSP90AB1, UGT2B28, MPO, NDUFB3, ST3GAL1, GRM6, MDH1, CPA3, NUAK1, CXCR4, F2RL3, CTSV, NAAA, EPHX1, CREBBP, SLC22A11, APAF1, NOD1, SLC2A14, EBP, FGB, ADRA1D, ADA, HKDC1, PRKCA, PRKCD, SRPK2, HDAC6, STK17A, CHIT1, PTGFR, PABPC1, PTK2, SELE, HSD17B1, MKNK2, CYP11B2, ADRA2A, TUBB1, ATG4B, PTGR1, AKR1C2, SLC12A2, CACNA1B, UQCRB, MB, TDP2, ADIPOR2, PTGER1, MC4R, RPA1, SLC22A10, HIF1AN, FLT3, CCR4, CHRM4, CCNE1, CASP3, SMPD2, GRIA3, CES1, BACE1, CYP2C9, ADRB3, SLC1A2, ALDH1A3, GRIK3, NDUFAB1, HSD11B1, IKBKB, ASAH1, YES1, DYRK1A, ALK, HGFAC, IL2, QPCT, SLC7A5, CLC, RARA, FNTA, CAMK1, NDUFS5, PTPRG, TBXA2R, TNKS, NPY5R, ECE1, P4HA1, NDUFAF1, CYP2D6, NDUFB4, SLC16A3, GABRR2, CNR1, DHH, TSSK1B, KCNA1, SLC22A24, NUDT1, ADH1C, HDAC8, ADIPOR1, PRKCZ, MCHR1, SLC6A7, HRH2, OGT, LPAR1, ERCC5, MT-ND4, CA4, ADRA2B, NPFFR1, APLP2, MAPKAPK5, LDHB, TAS2R14, PRKAA1, UGT1A1, CHRNA3, CELA3A, CASP7, PTAFR, KIF20B, HDAC11, SULT1C4, CTSB, GRM1, TAAR5, CREB1, RXFP1, ABCB4, GRIK5, MAPKAPK3, HSP90B1, CYSLTR1, PTPRA, SSTR3, PIN1, SLCO2B1, SENP8, KCNN4, LGALS9, CSNK2A2, MET, CDYL2, SLC1A3, NDUFA8, CYP51A1, COXFA4, MBNL2, ABCG2, CRYZ, HTR1B, SQLE, HPGD, BRSK1, IGFBP3, FDPS, PHLPP2, AMY2A, RHO, G6PC1, MMP3, NR3C1, NDUFV2, MAP2K2, MMP13, NPEPPS, GNAI1, SLC11A2, KLK14, ERN1, PRKCH, BAZ2A, TTR, QRFPR, KCNN2, KLF5, IL6, MPEG1, ENPP2, CBFB, GLRA3, RNASEH1, SLC22A8, NLRP1, XPO1, TRPA1, GNAI3, RNPEP, NDUFS2, ADH1A, AGTR2, CYP24A1, PRMT6, P2RY10, NR4A2, FABP5, HTR2C, HIF1A, BCAT1, THRB, ALDH1B1, LYPLA1, MMP26, GFER, MTTP, CA12, AKR1C4, PDGFB, GRIK2, MAP3K9, AMY1B, CA5B, CYP3A5, HTR4, MKNK1, HTR1E, PTPRC, UGT2B4, RYR1, RPS6KA5, PRSS1, SSTR2, PCNA, AGTR1, PYGL, PPIA, PPP2R1A, PTGDR, ALPI, CHRNE, ARF3, MYC, LCK, CHRNA2, ADORA1, RRM1, S100B, GRIN2D, EGLN1, SENP1, MT-ND5, IMPDH1, TSSK2, AKT1, SLC6A9, SERPINE1, SLC16A2, NOX1, ADK, FGFR4, GABRR1, KCNA5, GSTM2, ABCB11, CACNA1A, SCN2A, DAGLA, OPRK1, HCN1, ALOX15B, HAAO, PPP2CB, MAPK11, PRKAB2, ADRB1, EZH2, MAP2K5, AZIN2, CDC25B, REN, FAP, CHRM1, CHRFAM7A, OXER1, NAALAD2, SLC27A1, PPP1CA, SLC22A6, HDAC1, AXL, TPMT, RDH8, MT-ND3, VEGFA, KDM2B, EEF2K, NDUFV1, GABBR1, SLC1A5, CISD1, PGR, F3, LTA4H, GLI2, CYP27A1, MMP12, PAEP, HIPK4, ST6GAL1, TUBB8, NDUFB7, LGALS7B, GRPR, GLRA2, KLK2, FFAR1, KCNK3, FRK, CNR2, CHRM3, PRF1, POLA1, JUN, HTT, MAP4K4, PFKFB4, KCNN1, MAPK12, SLC22A12, POLI, HPGDS, GRIN2C, GUSB, PARP10, GLRB, KAT5, RXRA, TLR9, PAPSS1, CAT, NSD2, LRP8, F12, COMT, FNTB, TBXAS1, CDC25A, PPARD, SLC9A2, KCNN3, DPP4, HDAC10, S1PR3, MMP11, GABRB1, MIF, PPP1CC, GRIN2B, ERBB3, ADAM12, ALOX12B, S1PR5, HSD17B12, CDK2, POLM, MC3R, PRKAA2, SLC6A5, MPL, IMPDH2, KDM2A, DNM1, PMM2, PPIB, MAPK10, NOD2, ALDH1A2, MAOB, DNM2, CBX4, KIF20A, LPAR6, CA14, C5AR1, ATIC, SCARB1, PGF, NR4A1, EIF4A2, PRKAG1, BRS3, LSS, GABRB3, GSK3B, PLA2G5, ACP1, CCR2, RUVBL1, FADS1, ESRRB, CELA1, SLC6A2, LTB4R2, ESR1, CTRC, REL
Column: Table5.XLSX-C-T网络-target
Caption: Click here for additional data file

Paper: PMC8633106
